Paper: PMC7725989
Source: Rummagene, which extracts columns of genes from supplementary tables. Genes are given as human symbols even where the study used another organism, and not in the table's order.

Column: v1.xml-Table_2-Unnamed_1
Genes (124): ADAMTS2, ADD2, ARMC9, BAG5, BMPR1B, CA12, CADM2, CAPRIN1, CBL, CCDC170, CCDC85A, CCNG2, CD28, CD2BP2, CD300LB, CD38, CEP19, CGNL1, CRKL, CRYBG1, DGCR6, DHRS1, DNAJA3, DNAJC11, DSCC1, DTL, EMP3, EXOC6B, FAM110A, FAS, FBRSL1, FBXO43, FLCN, FRMD4A, FSAF1, GADD45B, GALNT2, GAREM1, GAS7, GATD1, GCNT2, GJA3, GNB1L, GNG13, GOLGA8J, GPATCH2, GREB1, GRM4, HAPLN4, HAS3, HDGFL1, HLA-DRA, HSH2D, ICA1L, JMJD6, KCMF1, KIF6, KPNA4, KRTAP5-9, LHCGR, LRRC55, LSM4, LTB4R, MAP6, MAPK9, MBL2, MELTF, MT2A, MYCT1, NAMPT, NAT14, NBN, NFIB, NLRP5, NOX3, NRIP2, NUGGC, P4HA1, PGPEP1, PIK3CA, PKD1L2, PLK2, PPME1, PSAPL1, PYGO1, QSOX2, RAB24, RASL10B, RGS19, RPL15, RPP21, RTN4IP1, SETD6, SETD7, SIRPA, SLC25A41, SLC30A8, SMYD1, SNED1, SPARC, SSR1, STAC, SUSD1, SUSD5, SVOP, TENT4A, THAP3, TMEM143, TMEM150C, TMEM80, TOMM70, USP12, XYLT1, ZC3H12D, ZC3H6, ZFHX4, ZFP1, ZMAT3, ZNF365, ZNF469, ZNF555, ZNF611, ZNF765, ZNF99
